Gene lists read by software from the paper's tables and supplementary files (Rummagene). Names were converted to human gene symbols, whatever the organism studied; row order is not kept.

Genes (6): ADAMTS5, VDR, BMP5, GDF5, LUM, TRPM6
Column: medsci-13-00223.nxml-Table_1-Gene; medsci-13-00223.nxml-Table_2-Gene

Genes (6): HJV, NBL1, ADAMTS5, LUM, GDF5, GREM2
Column: medsci-13-00223.nxml-Table_6-Node1

Paper: PMC12550910
